Paper: PMC9003567
Source: Rummagene, which extracts columns of genes from supplementary tables. Genes are given as human symbols even where the study used another organism, and not in the table's order.

Column: v1.xml-Table_2-Target_Gene
Genes (11): MAFB, GATA3, PAX2, NPHS1, HNF1A, SIX2, SOX7, HNF1B, LRP2, GAPDH, CITED1
